Gene lists read by software from the paper's tables and supplementary files (Rummagene). Names were converted to human gene symbols, whatever the organism studied; row order is not kept.

Genes (522): ACER1, ACSBG2, ACTL6A, ADGRE1, ADGRV1, ADHFE1, AFG1L, AFG3L2, AK9, AKAP7, ALKBH7, AMD1, ANKRD24, AP3S1, APBA3, APC, APCDD1, ARB2A, ARFGEF1, ARG1, ARHGAP18, ARHGEF18, ARMC2, ARRDC3, ARRDC5, ARSK, ASAH1, ASF1A, ATCAY, ATG12, ATG5, ATP5PO, ATP6V1B2, AZI2, BEND3, BLK, C3, C8orf34, C8orf48, C8orf74, CACTIN, CALHM4, CALHM5, CALHM6, CAMK4, CAPS, CAST, CATSPERD, CBR1, CBR3, CCDC112, CCDC39, CCN2, CCN6, CCR4, CD164, CD70, CDC40, CDK19, CDO1, CELF5, CEP57L1, CEP85L, CETN3, CFAP298, CHAF1A, CHAF1B, CHD1, CHMP1B, CIDEA, CLASP2, CLDN14, CLDN23, CLIC6, CLPP, CMC1, CMTM6, CMTM7, CMTM8, CNOT10, CNOT7, COL10A1, COMMD10, COPS5, CPA6, CRB3, CREB3L3, CRH, CRTAP, CRYZL1, CSGALNACT1, CSPP1, CTSB, DAPK3, DCBLD1, DCP2, DDO, DEFB103B, DEFB104A, DEFB105A, DEFB106A, DEFB107A, DEFB109B, DEFB130A, DEFB134, DEFB135, DEFB136, DENND1C, DLC1, DMXL1, DNAJC19, DNAJC28, DNAJC5B, DOHH, DONSON, DOP1B, DPP9, DSE, DTWD2, DUS3L, DYNC1LI1, DYRK1A, EBI3, ECT2, EEF2, EFNA5, ELL2, ENPP1, ENPP3, EOMES, EPB41L2, EPB41L4A, EPCIP, ERAP1, ERAP2, ERI1, EVA1C, EYA1, FAM162B, FAM167A, FAM170A, FAM174A, FAM184A, FAM229B, FAM81B, FAM86B1, FAM86B2, FAM90A7, FBXL17, FBXL2, FDFT1, FEM1A, FEM1C, FER, FGF20, FGL1, FIG4, FNDC3B, FOXO3, FRK, FSD1, FTMT, FUT3, FUT5, FUT6, FXR1, FYN, FZR1, GADL1, GART, GATA4, GEN1, GHSR, GIN1, GIPC3, GLB1, GLRX, GNA11, GNA15, GNAL, GNB4, GOPC, GPD1L, GPR108, GPR150, GPR6, GPRC6A, GRIK2, GTF2F1, GTF3C6, HACE1, HDAC2, HLCS, HMG20B, HS3ST5, HSD11B1L, HSD17B4, HUNK, IFNAR1, IFNAR2, IFNGR2, IL10RB, IMPA2, INSR, INTS10, ITSN1, KCNE1, KCNE2, KCNJ6, KCNMB2, KCNMB3, KCNN2, KCNS3, KDM4B, KHSRP, KIAA0825, KPNA5, L3MBTL3, LACTB2, LAMA4, LAPTM4A, LIN28B, LIX1, LNPEP, LONP1, LONRF1, LOX, LPL, LRG1, LRRC3B, LVRN, LYSMD3, LZTS1, MACIR, MAN1A1, MAN2A1, MAP2K2, MARCKS, MATK, MATN3, MBD3L2, MBD3L5, MBLAC2, MCC, MCM9, MCMDC2, MCTP1, MED23, METTL24, MFHAS1, MFN1, MFSD12, MICAL1, MICOS13, MICU3, MIS18A, MLLT1, MORC3, MOXD1, MPND, MPPE1, MRAP, MRPL47, MRPL54, MRPS6, MSC, MSGN1, MSR1, MSRA, MTMR7, MTMR9, MTRES1, MTUS1, MYBL1, MYDGF, NAALADL2, NAPG, NAT1, NAT2, NCEH1, NCLN, NCOA2, NDUFA11, NDUFB5, NEIL2, NEK10, NFIC, NGLY1, NLGN1, NMRK2, NR2E1, NR2F1, NREP, NRTN, NT5C1B, NT5DC1, NUDT12, NUS1, OLIG1, OLIG2, OR2A4, OSBPL10, OSR1, OSTM1, OXSM, PAM, PAXBP1, PCM1, PCSK1, PDGFRL, PDSS2, PEX11G, PEX5L, PGGT1B, PIAS4, PIEZO2, PIGP, PIK3CA, PINX1, PIP5K1C, PJA2, PLD1, PLIN3, PLIN4, PLIN5, PLN, POLR3G, POPDC1, POPDC3, POU5F2, PPIL6, PPIP5K2, PPP1R3B, PPP1R42, PRAG1, PRDM1, PRDM14, PRELID3A, PREP, PREX2, PRR16, PRR22, PRSS55, PSD3, PSPN, PTPRS, QRSL1, RAD51AP2, RANBP3, RARB, RAX2, RBMS3, RCAN1, RDH14, REEP5, REV3L, RFESD, RFPL4B, RFX2, RFX6, RGMB, RHOBTB3, RIOK2, RIPPLY3, ROS1, RP1L1, RPF2, RPL36, RPS12, RRS1, RSPH4A, RTN4IP1, RUNX1, RWDD1, S1PR4, SAFB, SAFB2, SAMD3, SAXO5, SCAF4, SCML4, SEC63, SEMA6A, SEMA6B, SESN1, SETD4, SGCZ, SGK3, SH2D3A, SH2D4A, SH3GL1, SHD, SIM2, SIRT6, SKIC3, SLC16A10, SLC18A1, SLC18B1, SLC22A16, SLC25A23, SLC25A41, SLC25A46, SLC35F1, SLC35G5, SLC4A7, SLC5A3, SLC60A2, SLC7A2, SLCO4C1, SLCO5A1, SLCO6A1, SLF1, SMC6, SMIM11, SMPD2, SNCAIP, SNX2, SNX3, SOBP, SOD1, SON, SOX7, SPAG11A, SPAG11B, SPATA16, SPATA9, SPIRE1, SRFBP1, SRP19, ST8SIA4, STAP2, STARD4, STT3B, STX7, SULF1, SUSD5, SYNJ1, TAAR1, TAAR2, TAAR5, TAAR6, TAAR8, TAAR9, TBL1XR1, TBXA2R, TCP10L, TEKTIP1, TGFBR2, TIAM1, TICAM1, TICAM2, TINCR, TIPE1, TJP3, TMED7, TMEM200A, TMEM244, TMEM50B, TMIGD2, TMPPE, TNFAIP8, TNFSF10, TNFSF14, TNFSF9, TNKS, TOP2B, TRAF3IP2, TRAM1, TRAPPC3L, TRIM36, TRIM55, TRIM71, TRIP10, TRMT9B, TRPA1, TSLP, TSPYL1, TSPYL4, TSSK1B, TTC14, TTC3, TTC32, TUBB6, TUBE1, TUSC3, UBP1, UBXN6, UHRF1, URB1, USP13, USP17L2, VAV1, VCPIP1, VGLL2, VMAC, VNN1, VNN2, VPS26C, VPS37A, VSNL1, VXN, WASF1, WDR35, WDR36, XKR6, XKR9, YJU2, YTHDC2, ZBTB24, ZBTB7A, ZCWPW2, ZDHHC2, ZFR2, ZMAT3, ZNF358, ZNF474, ZNF557, ZNF639, ZNF705D, ZNF860, ZNRF4, ZUP1
Column: pone.0023149.s004.xls-Sheet1-Unnamed_2
Caption: subset of genes for which HBA and GEO expression profiles are available, respectively (see **Table S4**)  Candidate gene prioritizations/predictions for orphan FEB and GEFS+ loci. Legend: locus = orphan FEB/GEFS+ locus; candidate_id/ symbol = Entrez gene ID and symbol of the positional candidate; rank_HBA/ GEO = rank among the prioritized positional candidates for the HBA/GEO dataset; relRank_HBA/GEO = relative rank among the prioritized positional candidates for the HBA/GEO dataset (rank divided by number of candidates with expression data); avRelRank_HBA+GEO = average relative rank, i.e. if the candidate has expression data in both datasets, otherwise the average relative rank is taken as either relRank_HBA or relRank_GEO if only one dataset provides expression data, or remains undefined if no expression data is available. (XLS)  Click here for additional data file

Paper: PMC3157479
